Paper: PMC3739870
Gene lists read by software from the paper's tables and supplementary files (Rummagene). Names were converted to human gene symbols, whatever the organism studied; row order is not kept.

Column: 10522_2013_Article_9443.nxml--Primers
Caption: Cincinnati, OH, following the manufacturer’s protocol. The purity of the RNA was estimated by **1**  Primers used in real-time PCR experiments18sBcl-2BADBAXXIAPAIFNIAPSirtuin 2Sirtuin 1IGF-I
Genes (6): AIFM1, BAD, BAX, BCL2, IGF1, XIAP
